Paper: PMC10802068
Source: Rummagene, which extracts columns of genes from supplementary tables. Genes are given as human symbols even where the study used another organism, and not in the table's order.

Column: 12882_2024_3456_MOESM2_ESM.pdf-0-ABCG2
Genes (20): ACE, ACTN4, ADAMTS13, AGL, AGTR1, ANKFY1, ANLN, ANOS1, APOA1, APOA2, APOA5, APOB, APOC3, APOE, APOL1, APP, APRT, ARHGAP24, ARHGDIA, ASS1

Column: 12882_2024_3456_MOESM2_ESM.pdf-0-ATP7B
Genes (19): C3, CD2AP, CD46, CFB, CFH, CFHR1, CFHR3, CFHR5, CFI, COL4A3, COL4A4, COL4A5, COL5A1, COL5A2, COQ2, COQ6, COQ8B, CRB2, CTNS

Column: 12882_2024_3456_MOESM2_ESM.pdf-0-CUBN
Genes (19): DGKE, DLC1, EMP2, EYA1, FAT1, FBN1, FGA, FGFR1, FN1, G6PC1, GAPVD1, GATA3, GLA, GPIHBP1, GSN, HNF1B, HPRT1, INF2, ITGA3

Column: 12882_2024_3456_MOESM2_ESM.pdf-0-ITGB4
Genes (18): ITSN1, ITSN2, LAMB2, LDLR, LMX1B, LPL, LYZ, MAGI2, MEFV, MUC1, MYH9, MYO1E, NLRP3, NPHS1, NPHS2, NUP107, NUP133, NUP160

Column: 12882_2024_3456_MOESM2_ESM.pdf-0-NUP205
Genes (19): NUP85, NUP93, PAX2, PCSK9, PDSS2, PFKM, PKD1, PKD2, PKHD1, PLCE1, PLG, PODXL, PROK2, PROKR2, PRPS1, PTPRO, PYGM, REN, SALL1

Column: 12882_2024_3456_MOESM2_ESM.pdf-0-SARS2
Genes (19): SIX1, SIX5, SLC17A5, SLC37A4, SMARCAL1, STAP1, TBC1D8B, THBD, TNS2, TNXB, TRPC6, TSC1, TSC2, TTC21B, TTR, UMOD, VHL, WT1, XDH
